Paper: PMC6748738
Source: Rummagene, which extracts columns of genes from supplementary tables. Genes are given as human symbols even where the study used another organism, and not in the table's order.

Column: pez261.nxml--Target
Caption: mRNA expression profile of selected protein synthesis and degradation genes are shown in Table **9**  Expression profile for selected genes for protein synthesis and degradation in male broilers chickens receiving diets in which dietary Zn and Cu were provided in sulfate or hydroxychloride forms for 28 D (Expt. 2)MTORRPS6KB1EIF4EBP1CTSBPSMA1FBOXO32TRIM63
Genes (7): CTSB, EIF4EBP1, FBXO32, MTOR, PSMA1, RPS6KB1, TRIM63

Column: pez261.nxml--Genes
Genes (6): CTSB, EIF4EBP1, MTOR, PSMA1, RPS6KB1, TRIM63
